Paper: PMC4083408
Source: Rummagene, which extracts columns of genes from supplementary tables. Genes are given as human symbols even where the study used another organism, and not in the table's order.

Column: 1471-2164-15-S4-S2.nxml--Protein
Caption: database [49,50] are mapped onto 29 target proteins (40 target PDB structures) in the IL-**1**  The distribution of COSMIC "missense" and "coding silent" mutations mapped onto the target structures in IL-10 centered networkIL10IL10RAIL10RBIL1BIL28BIL4KLK3LEPLRP1LYZMMP2NGFPDGFASHBGSIRPGTGFBITP63UBC
Genes (11): A2M ADAMTS1 AMBP ANXA6 APOE APP B2M BTRC CPB2 CTSB ERBB4

Column: 1471-2164-15-S4-S2.nxml--Protein_1
Genes (18): IFNL3 IL10 IL10RA IL10RB IL1B IL4 KLK3 LEP LRP1 LYZ MMP2 NGF PDGFA SHBG SIRPG TGFBI TP63 UBC

Column: 1471-2164-15-S4-S2-S3.docx-0-Protein_1
Caption: complexes, identifying those falling on the interfaces, and predicting their effects on protein interactions [**3**]  Additional file 3The list of COSMIC “missense” and “coding silent” mutations mapped onto the target structures in IL-10 centered network  Click here for file
Genes (6): ANXA6 APOE APP B2M BTRC CPB2

Column: 1471-2164-15-S4-S2-S3.docx-0-Protein_2
Genes (7): CPB2 CTSB ERBB4 IL10 IL10RA IL10RB IL1B

Column: 1471-2164-15-S4-S2-S3.docx-0-Protein_3
Genes (15): IFNL3 IL1B IL4 KLK3 LEP LRP1 LYZ MMP2 NGF PDGFA SHBG SIRPG TGFBI TP63 UBC

Column: 1471-2164-15-S4-S2-S1.docx-0-Protein_Abbreviation
Caption: We used the String server [46] for selecting the first and second-degree neighbors of IL-**1**  Additional file 1The list of proteins in the IL-10 protein-protein interaction network. The third column provides the degree of contiguity of the proteins to IL-10 protein. For example, if a protein is a first-degree neighbor of IL-10 then its distance from IL-10 is 1  Click here for file
Genes (49): A2M ADAM19 ADAMTS1 AMBP ANXA6 APOE APP B2M BTRC CD47 CELA1 CPB2 CTSB CTSE ERBB4 F3 HSPA5 IFNL2 IFNL3 IGLL5 IL10 IL10RA IL10RB IL1B IL22 IL4 JAK1 JAK2 KLK13 KLK2 KLK3 LCAT LEP LRP1 LYZ MMP2 MYOC NGF PAEP PDGFA PDGFB SHBG SIRPG SPACA3 TGFBI TP63 UBC UCN2 UCN3
